Paper: PMC6235039
Source: Rummagene, which extracts columns of genes from supplementary tables. Genes are given as human symbols even where the study used another organism, and not in the table's order.

Column: rspb20181760supp2.csv--vert_sample_ID; rspb20181760supp2.csv--ID
Caption: Data
Genes (16): DIO2, F7, PRB3, ATP5PF, C6orf47, GPANK1, DIO3, CLIC1, OTC, F3, F5, ACKR2, F2, MAB21L3, ARHGEF15, BAG6
